Paper: PMC4633447
Source: Rummagene, which extracts columns of genes from supplementary tables. Genes are given as human symbols even where the study used another organism, and not in the table's order.

Column: 726_2015_2057_MOESM2_ESM.xlsx-Sup_Table_3-gene
Caption: Table S3 Rare variants shared by the affected brothers that altered the coding sequence or consensus splice sites (XLSX 48 kb)
Genes (321): ABCB1, ATP12A, APOL6, ABCA7, BRCA2, EAPP, ACTN2, POM121L12, MTG1, CCNY, SEC24A, MLYCD, SACK1B, ST14, DNAJC1, ELP2, ZFAND6, IGFN1, APOB, RNF139, FCGBP, SMOC2, KRTAP13-2, HIVEP1, BRI3BP, PCDH9, OR4M2, DCLK1, ZSCAN20, EYA3, SNTG1, PARP4, SSTR3, TCP11L2, EDNRB, RYR1, LRWD1, MYO1H, PNPLA8, CCHCR1, PDE11A, POMK, CGN, ABCA13, ADRA1D, ZNF526, ZNF28, FAM181B, RAPGEF3, MPI, ARAF, SGSM2, TACR2, CELF6, ZFYVE26, GPX2, TMEM63A, KRTAP19-6, POLH, CDK5RAP2, VN1R4, FHDC1, NOX5, KRTAP4-9, KLHL32, TMIGD2, ZNF292, NLRP1, ROBO4, KIAA1671, FNDC3A, PAQR7, TSPOAP1, OR12D3, TMPRSS9, CHRNA5, ATM, RMND5B, ZNF222, SLC6A13, ZSCAN12, CTC1, CAD, WDR24, ISM2, STK32A, XDH, FAT4, TRAPPC6B, ZNF850, TG, CELA3A, TRIM21, PIWIL3, MYO3A, URB2, ADAMTS20, CASZ1, PCARE, KRTAP19-3, SIM2, ADH1C, GHDC, PCDHGA7, PLIN1, ANO6, CENPE, CAPN14, ITGA2B, CTR9, TAS1R3, TBCC, TCOF1, LCP2, SCN2A, KTI12, AHDC1, OR4K14, RMI1, ANGPTL6, PLIN4, PSG7, ZSCAN10, DHX38, WRAP53, TINAG, ERO1B, DNAL4, MICALL2, ATP6V0D2, UPK3A, N4BP2L2, NOTUM, OCSTAMP, KDM4E, BOD1, ACACB, NUDT7, TRPV1, IL3, DRC7, OR6K3, ALPK2, THADA, ADAMTS7, NOC3L, CCDC120, WBP4, PDIA2, DUOX2, KANK1, MUC16, PAXBP1, ADAM18, PCDHB4, WDR87, PDLIM5, PPP1R21, CFAP69, CACNA1H, ANKS6, ANXA11, CACNA2D4, RALGAPA2, CNTLN, AGL, SGSM3, SHROOM1, CDSN, KDM2B, ZNF808, KMT2C, ZSCAN31, RBBP6, DOCK8, LEUTX, WDR18, TNRC18, ZNF184, TRIM26, ZSCAN29, AFAP1L2, KRT28, CEP44, CDHR2, PTPRR, TGM6, KRT6B, L3HYPDH, B3GNT2, TTC5, SZT2, EXTL1, TICRR, PLCE1, SLC9A6, DDN, TTC31, CTSC, HNRNPD, MUC21, FAM234A, PCDH15, KCNAB3, TNXB, RPTN, NAALAD2, TSPAN12, POU4F2, HAGH, KIAA0753, SEC31A, ZNF226, FCHSD1, PER3, ATP6V1C2, EPN3, INSYN2B, LRP2, SPG11, MYH14, STING1, CUX2, SLC5A11, SLCO1B3, NSD3, CSF2RB, FAM120AOS, EMCN, SPTLC1, GPX7, CAPZA3, FAP, PHOSPHO2, CCNI2, ELAPOR1, SIPA1L3, PGRMC2, LMOD2, HEXD, ZNF485, ADH6, SLC22A1, GALR3, SMPDL3B, DIPK1A, NOS1, DZANK1, MED22, PODXL, SLC7A3, CYP11A1, NOX3, ATL2, NPFF, KRTAP19-1, ADCY3, NCAM1, STON2, ELMOD2, CYC1, RNF167, AOAH, REV3L, PRRT1, PGAP6, MRPS31, LYRM7, MAS1L, TRAP1, KRTAP6-2, RFC2, AKAP11, DNAJC5G, PRTG, FAM131A, APOC3, PREPL, TTN, KIF12, GEM, VWA5A, DNAJC12, TJP2, RBP3, ARL11, TRIM77, FAM186A, MRPL28, ERICH4, MRPL13, ZBTB7C, MGA, MTFR1L, NELL2, CCDC39, IFT172, FNIP1, FOXP2, OR12D2, PCNX2, SDK1, HIVEP3, FNDC1, SMCHD1, SIRPD, DKK1, MED13, CD164L2, ZNF74, PEX19, GALNT5, ADAM12, CEACAM3, PLB1, GSE1, CSRNP2, ALG10B, TMEM121B, IFNL3, PRKDC
